Paper: PMC11153892
Source: Rummagene, which extracts columns of genes from supplementary tables. Genes are given as human symbols even where the study used another organism, and not in the table's order.

Column: LSA-2024-02671.nxml-Table_1-Kinase
Genes (31): HCK, ULK1, CDK5, YES1, CAMK4, TGFBR2, CDK4, FYN, MET, ABL2, LYN, NEK1, PRKD2, CDK6, PTK6, MAPK8, IRAK1, BRAF, NLK, LCK, CSNK1A1, CDK1, MELK, JAK2, MAPKAPK2, GSK3B, CDK2, TGFBR1, MAPK9, ABL1, GSK3A
